Paper: PMC6217741
Source: Rummagene, which extracts columns of genes from supplementary tables. Genes are given as human symbols even where the study used another organism, and not in the table's order.

Column: SCI2018-4274361.nxml--Adipokines_biomarkers
Genes (5): TNF, IL6, SERPINE1, CRP, CCL2
